Gene lists read by software from the paper's tables and supplementary files (Rummagene). Names were converted to human gene symbols, whatever the organism studied; row order is not kept.

Genes (36): ARID1A, ATM, ATR, BCCIP, BRCA1, BRCA2, CDKN2A, EGFR, ERCC4, HMG20B, HNRNPC, IFNG, LYST, MAP3K4, MCM10, MET, MGA, MORF4L1, MORF4L2, PALB2, PIK3CA, PTEN, RAD51, RAD51B, RAD51C, RB1, SETD2, SMARCB1, TBXT, TERT, TP53, TSC1, TSC2, USP9X, VHL, XRCC2
Column: 40478_2024_1833_MOESM2_ESM.xlsx-Sheet1-Additional_file_2_Genes_included_in_the_targeted_DNA_panel_sequencing

Paper: PMC11318126
